Paper: PMC11685725
Gene lists read by software from the paper's tables and supplementary files (Rummagene). Names were converted to human gene symbols, whatever the organism studied; row order is not kept.

Column: 41598_2024_83560_MOESM1_ESM.xlsx-Table_S1-Supplementary_Table_S1_Expression_profiles_of_24_DRGs_in_AML_and_normal_samples
Genes (25): ACTB ACTN4 CAPZB CD2AP DSTN FLNA FLNB GYS1 ID1 INF2 IQGAP1 LRPPRC MYH10 MYH9 MYL6 NCKAP1 NDUFA11 NDUFS1 NUBPL OXSM PDLIM1 RPN1 SLC3A2 SLC7A11 TLN1
